Gene lists read by software from the paper's tables and supplementary files (Rummagene). Names were converted to human gene symbols, whatever the organism studied; row order is not kept.

Genes (28): LTA, PRDM2, GPR101, IL1RAPL2, PMEPA1, LY6G5C, ARID5B, NR4A2, XK, TSC22D3, RADX, LFNG, BACH2, XIAP, RAB39B, PKN1, SNU13, NHS, BRSK2, GNMT, TRIM24, ESX1, PIGA, RP2, KRABD4, HS3ST3B1, GPR88, KCNQ3
Column: FSB2-40-e72502-s003.pdf-1-ZSWIM3_ACOT8

Genes (22): MXD4, ACOT9, WDR45, PDGFA, NFIC, SNX12, TBC1D25, WEE1, ALG1, XK, L3MBTL1, LRRC47, ECT2L, ZXDC, RBFOX3, SOX3, ZDHHC14, RPL39, AIFM1, FTSJ1, ZNF81, ZNF41
Column: FSB2-40-e72502-s003.pdf-2-CES2_FAM96B

Genes (24): AMD1, MAP3K2, KLHL21, OPA3, SKI, ENPP5, ZCCHC2, DLG5, CMPK1, PBDC1, RTL8A, SMAD6, PPP3CA, CENPI, XK, SNX18, PTPN2, FOXO6, ACRBP, NR2F6, SLC25A53, UFM1, PCDHB2, CCDC57
Column: FSB2-40-e72502-s003.pdf-3-HECTD1

Genes (27): FES, SH3BP2, SNX10, DDIT4, RUNX3, IFFO1, XK, STK26, ACSL1, CRIP2, PEX14, MAGEE1, EIF2S3B, FGF13, BCL2L11, CCDC22, FAM241A, FGFRL1, TCEAL8, FAM117B, CASK, PLP2, APEX2, H4C2, SAC3D1, SLC25A14, CHSY1
Column: FSB2-40-e72502-s003.pdf-4-RPS6KA6

Genes (28): UQCRC2, EIF5, MRPL1, EMID1, KHDRBS3, PLAAT3, DKC1, BRAF, XK, WDR90, PRICKLE2, DNAJC21, ADAMTS6, ZNF331, SH3PXD2A, PIM3, PAG1, LHPP, TAF1, LDB1, WAS, SEC24D, KRAS, NRG2, SASH3, PLXND1, FANCA, ARHGEF2
Column: FSB2-40-e72502-s003.pdf-5-CXXC5_CTD-3224K15_2

Genes (30): CCNL2, PKNOX1, INTS1, PODXL, YWHAZ, HIVEP1, KIFBP, SORBS1, CTPS1, NEO1, NOTUM, TSC22D3, IFFO2, MAML3, PRDM12, LRFN1, LRIG1, CABIN1, PHKA1, GAS1, XK, PIAS1, TLE3, MRPL54, MXRA8, CFAP161, WAC, GGA1, HNRNPAB, SLFN13
Column: FSB2-40-e72502-s003.pdf-6-FGF13-AS1_FGF13

Genes (26): TRANK1, ELK1, RBBP7, PTPRM, XK, TYRO3, YY1, ZMIZ1, CRKL, F10, PTMA, GCNT2, TRMU, MEX3B, CEBPB, MLNR, SCML1, DVL1, RUNX1, MCIDAS, CD8A, MARVELD1, ANP32B, IKBKG, EBP, PHGDH
Column: FSB2-40-e72502-s003.pdf-7-MAFA

Genes (20): CHD7, RBM41, FAF1, COMMD7, GNAS, POU3F2, UBE2E2, TMEM259, MTURN, CSTF2, ANKRD10, LONRF1, FOXE3, MID1, MAD1L1, IBA57, TMEM183A, HAPSTR1, XK, ABLIM2
Column: FSB2-40-e72502-s003.pdf-8-AUTS2

Genes (22): CACNA1F, HS6ST2, PRKCB, XPO4, RCOR3, LGALSL, SLITRK4, ISCA1, HK1, PTPRA, PIK3R4, ARHGAP27, PKMYT1, PIM1, SAV1, WDHD1, XK, TRIP6, DDAH1, SBK2, MAP4K4, SUN1
Column: FSB2-40-e72502-s003.pdf-9-PDE8A

Genes (30): TMEM255A, LIMD1, BARD1, EME2, EDA, SH3TC1, OPHN1, XK, AMER1, CMTM7, GAMT, MIDEAS, OGFOD1, SCRIB, CCDC62, PP2D1, GAS2, GNL3L, MACF1, BCORL1, THOC7, WNT7B, CCDC102A, C11orf68, UGP2, TBC1D9B, PPP2R1A, ROGDI, RTN4R, PTPRU
Column: FSB2-40-e72502-s003.pdf-10-TNKS2

Genes (28): ORAI1, NKAP, ASPHD2, XK, AZIN1, SLC4A11, PPP1R3F, RNF169, RAB26, MTMR8, CORO2B, PTPN18, FOXP1, TNFRSF1A, CDX4, ARMC10, NAPA, MTERF4, PAICS, ZBTB7A, WDR17, LMNB2, ADIPOR2, ZNF322, MED25, MISO1, ZNF423, DDX19B
Column: FSB2-40-e72502-s003.pdf-11-SLC5A1

Genes (26): RCAN3, SLX9, CLCN7, TMEM229B, TKT, GNB1L, FKBP3, SLC35E4, ZBTB7C, ZNF331, AFG1L, XK, AGAP1, RXRA, HDDC2, TNFRSF1A, KIF13A, MYSM1, PHLDA2, FBRSL1, CAND1, CDK13, ZNF800, MICU1, ZNF775, TGFA
Column: FSB2-40-e72502-s003.pdf-12-CTB-35F21_4_NRG2

Genes (31): PRMT2IP, HNRNPD, ZNF703, CCNF, POMGNT1, MYO1F, INSM2, ACTN1, PCBD2, YIPF4, GPC1, ZCCHC24, TBC1D1, MAD1L1, JUN, PPP2R5A, ITPKB, XK, LINGO3, ZIC3, USP9X, HERPUD1, POLA1, NOG, HTT, KDM2A, IL15RA, HIVEP3, ZFAND5, ITPRIPL1, MAPK12
Column: FSB2-40-e72502-s003.pdf-13-NA

Genes (25): HS1BP3, PPP2R5C, PDE7A, MAML1, CCDC28B, PRPS1, XK, DDHD1, HES2, BRIP1, KCNA3, MBD6, MTCL2, NUAK1, PTDSS2, SLC35D3, ABTB3, NT5C, HIVEP3, LRP8, CRTAP, RRAGB, NXN, DHRS13, MAGED1
Column: FSB2-40-e72502-s003.pdf-14-SNAP25_SNAP25-AS1

Genes (29): EPN1, FSTL4, SLC6A18, PNPLA4, FOXK1, EZH2, CERS6, ERRFI1, NUP35, LTBP3, UBE2J1, GOLM2, RELT, NADK, RCBTB1, IL17RE, TDP1, FNIP2, APOOL, C1QBP, CCNE1, GCLM, SEMA7A, TBCB, DYNC1H1, NOC4L, AVP, XK, TMEM117
Column: FSB2-40-e72502-s003.pdf-15-GNAL

Genes (25): SRCAP, WDR44, MAT2A, XK, GINS2, XKR4, NUCLEOLIN, TBC1D7, SLC7A3, MET, CDH23, NFU1, CELF2, JAKMIP2, TUBB2A, CDCA7L, CDK5R1, BOC, RCC2, EEF1AKMT1, YAP1, FKBP5, CRIP2, ASPDH, BCL9L
Column: FSB2-40-e72502-s003.pdf-16-NA

Genes (26): RAB3IP, ACKR3, HES5, DENR, EPB41L3, REST, SEMA4B, WDR31, PNPT1, MPP2, CDCA2, XK, RBMS1, PLS1, MAP3K1, PGF, CCND3, BEND6, KLHDC7A, WDR89, PLAGL1, ZNF236, TBC1D12, CBX6, CDPF1, C1orf159
Column: FSB2-40-e72502-s003.pdf-17-LRRCC1

Genes (31): CBFA2T2, NUDT16L1, PCSK1N, CIMIP2C, POU2AF1, TLNRD1, AK2, OTUD5, SALL3, FAM81A, MRAS, GFPT1, MRPS10, XK, GALNT12, RNF125, PGP, LCK, SHFL, ADRM1, NT5M, NFKBIZ, ARX, ADAM10, RABIF, POU2F1, MYCL, AMT, MAPK1, CDKN2D, MARCHF3
Column: FSB2-40-e72502-s003.pdf-18-CBFB

Genes (30): CTBP1, LMO4, MCRIP2, CLSTN1, SEMA5B, TPCN2, PGBD2, GDPD5, CCDC177, UNKL, XK, STUB1, RASSF5, CHMP6, CDC5L, CSNK2A1, TMEM131L, RHOF, SLC35F2, STARD8, FCGRT, SRF, ZDHHC24, GCH1, CWC22, PRELID3A, ATG9B, CPNE4, FASN, ATP2C1
Column: FSB2-40-e72502-s003.pdf-19-NA

Genes (29): ESYT3, PRSS23, GLG1, LRRC27, PTPN4, DEK, TRIM15, TNF, FAM43A, IL17RD, PHF8, CRYZ, ANK1, IFT54, TRAPPC10, EPAS1, TRAF4, STK11IP, DEGS1, XK, FAM174B, RAB11FIP3, RAC1, HECA, N4BP1, IGSF1, CIAO3, RAB8A, XKRX
Column: FSB2-40-e72502-s003.pdf-20-PRDM8

Genes (25): ANKH, NPPC, PAIP2, RHBDD2, NOTCH4, RILP, SFXN5, GALNT9, XK, CDC42BPA, AMMECR1, SKIDA1, GATB, TTL, SPSB4, TFCP2L1, H4C3, SAMD11, CA4, CDC27, COMMD8, INPP5E, RUNX3, SLC25A4, TGIF2-RAB5IF
Column: FSB2-40-e72502-s003.pdf-21-CAMK1D

Genes (27): DNAH1, ACSL3, RPL10, SOCS3, NUP210, VPS8, DLX5, TPX2, BMP8A, GPRIN1, VSX2, ABCD3, TMTC4, FAM168A, PTPRK, SYT14, ST8SIA4, ABHD12, TBC1D4, COL7A1, CCDC77, ARL10, PLTP, XK, ABCA5, KCTD1, PTGR3
Column: FSB2-40-e72502-s003.pdf-22-RMI2_RP11-485G7_5

Genes (29): SLC25A42, PARK7, PRICKLE2, MACROD1, CORO1B, MYH10, YEATS2, SFR1, IL12RB2, PHF20, NOC2L, COPS4, RNF19B, ACSF3, NDEL1, SHANK2, UBALD2, RCOR1, PEX6, ZMYM3, ATP5F1E, PAK3, XK, SMAP1, CKB, MYO18A, TBC1D19, HIGD2B, ACTB
Column: FSB2-40-e72502-s003.pdf-23-RASGRP1

Genes (22): TTC22, TRPS1, ECE1, TNRC6A, SNTB1, TAF9B, PPP1R18, CCDC112, NMUR1, ZC3H14, MRPS33, GDAP1, ZSWIM6, BCAS2, TMLHE, ZCCHC10, MAST2, KNL1, TBR1, MTO1, PIK3CA, XK
Column: FSB2-40-e72502-s003.pdf-24-NA

Genes (28): CFAP36, EIF2AK4, IHH, CCDC66, LZTR1, NEURL1B, SYPL1, RPS14, NUMB, METTL3, XK, RFC1, HM13, RSPO4, ARPIN-AP3S2, APPL1, SPG7, ENOX2, MAP3K11, PANX2, ARFGEF3, USP3, GNPTAB, SPATA2L, MAGT1, LSM14A, MGRN1, C3orf70
Column: FSB2-40-e72502-s003.pdf-25-TPST1

Genes (29): MAP3K21, ZNF792, IFRD1, NKAIN4, SEC61A1, CD6, ASIC1, MAPK6, PBX4, LGALS3, XK, IFI27L1, GSTO2, HOXA2, GXYLT1, KRR1, MTTP, ARHGAP36, CDAN1, OXSM, ZBTB9, MTHFD1L, ZNF595, TAB2, METTL4, YTHDF2, PLK4, TMEM120A, FAM241B
Column: FSB2-40-e72502-s003.pdf-26-C3orf80

Genes (28): ANTKMT, XK, EFR3B, DTYMK, ERAP1, IARS1, LMAN2L, OST4, RAB5B, KDM3A, VGLL4, ZNF25, PCGF6, CSNK1A1, NOLC1, RPS9, SLC35F1, CDHR1, PSMA5, B4GALNT4, CRAMP1, WNK3, DGLUCY, TARBP1, NTN1, VWA5A, MRPL10, SLC7A1
Column: FSB2-40-e72502-s003.pdf-27-TMEM184B

Genes (27): KIF21B, SGSM2, TRIM5, UBA52, PHYKPL, TRIM29, ZFP57, PM20D2, BCL9L, ODC1, HSPB1, SND1, TPK1, RBM22, XK, WBP2, TOLLIP, MBTPS2, PLCL2, RAD21L1, CDKN1C, SNX11, NR3C1, GPI, NUCB1, PCDHB15, RNF187
Column: FSB2-40-e72502-s003.pdf-28-NA

Genes (24): HHEX, DOCK1, YAF2, PSMB3, LGMN, DNAJB9, CFAP44, CSDE1, FYN, WRAP53, NEK3, MAFB, HPS4, HAX1, GNAO1, XK, IFT46, GLI3, SANBR, EXPH5, TTC1, ARHGAP36, ZMAT3, SEC22B
Column: FSB2-40-e72502-s003.pdf-29-ARSA

Genes (29): PNCK, TRIB1, ARLN, NHSL3, NARS2, MED12, NRARP, POLR3E, ZNF638, ARMCX1, GINS1, MARCHF2, RFT1, IPO13, ADGRB1, SECTM1, CDKN1B, MPPE1, HSF2, C1GALT1C1, CAPN10, CEP97, SIRAL2, SLC9A6, XK, ARC, SNRNP200, MSI2, SDC4
Column: FSB2-40-e72502-s003.pdf-30-SUN2

Genes (28): ITPK1, MTMR4, PTK2B, IGF2R, NR0B1, KCNN2, SLC19A3, PRPF18, FAM91A1, YPEL2, PRRC2C, MXD3, ENTPD4, TMEM260, COCH, DYNC1LI1, TLL2, XK, ARGLU1, HS3ST6, AP3D1, CD47, CYSTM1, TIMM8A, ADAM22, DEPDC1B, CCDC117, LIMA1
Column: FSB2-40-e72502-s003.pdf-31-KLF6

Genes (25): CHCHD6, TOX2, SIGIRR, GNL1, DUSP4, OTX1, INPP5K, PLXNA2, PRKD2, SPTBN4, RIC8A, UBE4B, SNRPD3, HRH3, XK, PRDM6, EML1, LNP1, CNIH1, CHRDL1, ALPL, CFLAR, DLX1, TMUB1, EIF3E
Column: FSB2-40-e72502-s003.pdf-32-MPP1

Genes (31): TUBA4A, KPNA3, OXT, HEXB, ZBTB14, COIL, UBE2G1, COPS9, CORO2B, NUCB2, TRAPPC9, SLC30A5, KCNMA1, HSD17B10, EXO1, ASCL2, CASC3, CCDC138, C1S, REC8, EXOSC8, XK, YTHDF3, MYC, SYTL4, IWS1, LAS1L, CSPG5, PRKACB, ANKRD11, SPRYD3
Column: FSB2-40-e72502-s003.pdf-33-TXNL1

Genes (26): ALG14, TTK, ZNF264, PRC1, H4C4, WRNIP1, ARRB2, TCF19, SLC43A1, LYSMD4, TUBGCP3, ZFYVE1, SLC25A3, TFAM, ELP2, AGBL5, RBM15B, POP1, XK, TAF2, SCD5, STAT4, IP6K1, DDX41, SRP54, FOXI3
Column: FSB2-40-e72502-s003.pdf-34-SMC6

Genes (27): SLC2A1, PPIA, CEBPG, ATP2B1, MSL1, LMNA, XK, UBE3A, RTN4RL1, PLAGL1, B4GALT5, UHMK1, PGLYRP1, TGFBR3, GRIA3, CRTC1, CYREN, UHRF1, NR4A2, C11orf21, NUP205, ARID5B, SUFU, NSMAF, SLC35A2, WHR1, TMEM161A
Column: FSB2-40-e72502-s003.pdf-35-MRPL52_SLC7A7

Genes (27): TBX21, KIFC1, ZDHHC9, WT1, VPS36, CDKN1A, E4F1, ZNF775, RPAP1, RASAL1, XK, IRF4, FOXB1, PRDM6, RAB11A, ZDHHC15, SNRNP48, NCOR1, ZNF277, GUK1, TPBGL, RNH1, LARP7, PTPN12, RBM12B, ELMO1, CUTA
Column: FSB2-40-e72502-s003.pdf-36-TNPO1_CTD-2631K10_1

Genes (28): LATS1, LTB, CDCA3, ZNF805, HIC1, TRIM31, LZTS3, MDN1, CLDN9, GPSM3, MTOR, PHF6, ZSWIM5, SACK1D, EFNB1, DDX50, HOXA7, USP48, MAPKAPK2, EIF2AK2, HIBADH, XK, TRIB2, GFI1, HSPA1L, TNRC18, PRRT1, PFN2
Column: FSB2-40-e72502-s003.pdf-37-RP1-168L15_5_MPC1

Genes (24): GTF2IRD1, WASF2, CCN2, ATF1, CCNB2, WDR19, YIPF6, ALG8, ZFP64, ATAT1, SYNGAP1, TOP2A, UPF3B, C2CD4D, SLC12A2, TRNT1, PCDHB11, TRIM7, CALCB, VPS53, TMEM229B, NXPE3, FBXO15, XK
Column: FSB2-40-e72502-s003.pdf-38-CELSR1

Genes (22): ZSCAN31, CD38, ARSG, PPIF, FGF9, C6orf136, RMI2, XK, CSTPP1, RAB3C, NEMF, MMD, SALL1, GRPEL2, AKAP13, ADM2, HSD17B8, DDX46, TUBB, WDR47, FBRSL1, RET
Column: FSB2-40-e72502-s003.pdf-39-CITED1

Genes (27): ZKSCAN5, RPL30, MYL12B, UBR3, XKR5, KRCC1, CPEB3, ZNF518B, KCTD20, TRNP1, ZDHHC13, NAP1L4, LBR, DAXX, CD320, POLR3D, VENTX, NFIA, GRPEL1, PLA2G7, NRM, DHX16, XK, MYO5A, PLEKHO1, P3H4, MRPL42
Column: FSB2-40-e72502-s003.pdf-40-RP11-834C11_12_HOXC6_HOXC4_RP11-834C11_14

Genes (24): FOXQ1, EPM2AIP1, HSD17B12, CACNG4, PHLDB3, POU3F1, MRPL15, LTAP1, TRIM26, FGF3, KLHL11, JADE1, OR2I1, DGKG, PARD6G, APBB1, XK, LY6G5C, CLIC1, EVX2, ZIC1, TRIM27, BLCAP, VARS1
Column: FSB2-40-e72502-s003.pdf-42-SEC31B_NDUFB8_NDUFB8

Genes (9): CCDC59, SAP130, PCSK4, WNT16, RPS18, TNXB, ASCL1, XK, TIPE1
Column: FSB2-40-e72502-s003.pdf-43-ZEB1_ZEB1-AS1

Paper: PMC13812923
